Gene lists read by software from the paper's tables and supplementary files (Rummagene). Names were converted to human gene symbols, whatever the organism studied; row order is not kept.

Genes (8): ABCC1, ABCG2, BCL2, MMP2, MMP9, RPL13, SATB1, TIMP3
Column: ijmsv11p1262.nxml--Gene
Caption: from different clones in exponential growth phase were plated in 6 cm diameter dishes (**1**)  Primers for qRT-PCRRPL13SATB1SuvivinBcl-2MMP2MMP9TIMP3ABCC1ABCG2

Paper: PMC4196128
